Paper: PMC5582166
Gene lists read by software from the paper's tables and supplementary files (Rummagene). Names were converted to human gene symbols, whatever the organism studied; row order is not kept.

Column: mp2017128a.nxml--A_Top_Dozen_biomarkers_from_universal_approach
Genes (11): ARRB1 CCL28 ERG GAB1 HTR2A IFNG LDLRAP1 PLPP3 PSME4 SKA2 SLC4A4
